Gene lists read by software from the paper's tables and supplementary files (Rummagene). Names were converted to human gene symbols, whatever the organism studied; row order is not kept.

Genes (6): AMH, GALT, HOXA10, PBX1, WNT7A, WNT9B
Column: pone.0130202.pdf-1-Unnamed_2

Paper: PMC4468103
